Paper: PMC12860336
Gene lists read by software from the paper's tables and supplementary files (Rummagene). Names were converted to human gene symbols, whatever the organism studied; row order is not kept.

Column: main.nxml-Table_1-Gene; main.nxml-Table_2-Gene; mmc1.pdf-2-Unnamed_1; mmc1.pdf-3-Unnamed_1
Genes (5): CFH CFHR1 CFHR2 CFHR4 CFHR5
